Paper: PMC13100119
Gene lists read by software from the paper's tables and supplementary files (Rummagene). Names were converted to human gene symbols, whatever the organism studied; row order is not kept.

Column: 41467_2026_70278_MOESM3_ESM.xlsx-1_human_conserved_P5_SS-geneName
Genes (1256): AATF ABCB5 ABCC4 ABI2 ABL1 ABLIM1 ACACA ACBD6 ACSBG2 ACSF3 ACTN2 ACVR2A ADAM22 ADAM23 ADAMTS3 ADAMTS9 ADAMTSL1 ADAMTSL3 ADARB2 ADCY8 ADGRA2 ADGRB1 ADGRB3 ADGRL2 ADGRL3 ADK ADNP AFDN AFF1 AFF2 AFF3 AFG1L AGAP1 AGBL1 AGBL4 AGMO AGO1 AGPAT5 AHCYL2 AHDC1 AHI1 AIG1 AKAP1 AKAP12 AKAP19 AKAP6 AKAP9 AKT3 ALCAM ALDH1A2 ALMS1 ALPK1 AMBRA1 ANK3 ANKAR ANKFN1 ANKFY1 ANKRD11 ANKRD28 ANKRD35 ANKRD44 ANKS1B ANO2 ANTXR1 AOPEP AP1S2 ARHGAP1 ARHGAP15 ARHGAP18 ARHGAP23 ARHGAP24 ARHGAP25 ARHGAP5 ARHGEF3 ARHGEF33 ARHGEF7 ARID1B ARID2 ARID3B ARID3C ARID5B ARIH2 ARMC8 ARMH3 ARNT2 ART3 ASCC3 ASIC1 ASTN2 ATAD2 ATAD2B ATF2 ATF7 ATG101 ATG5 ATP11A ATP11C ATP2B1 ATP2B2 ATP6V0D1 ATP9B ATRN ATRNL1 ATXN10 ATXN2 ATXN7L1 AUTS2 AVL9 AZIN1 B4GALNT2 B4GALNT3 B4GALT2 BABAM2 BACH1 BACH2 BAZ2B BBS9 BCAS3 BCKDHB BCL11A BCL11B BCL2 BCL2L11 BCLAF1 BCOR BCORL1 BDNF BMAL1 BMP5 BMP6 BMPR1B BMX BNC2 BRD1 BRD10 BRINP2 BRINP3 BRIP1 BSN BTBD9 BTRC C1GALT1 C1S C1orf94 C2CD5 C8orf34 CA5A CABP1 CACHD1 CACNA1A CACNA1B CACNA1C CACNA1D CACNA1E CACNA2D3 CACNB2 CADM1 CADM2 CADPS CALCB CALD1 CAMK2B CAMK2G CAMKMT CAMTA1 CAPN3 CAPZB CARM1 CASZ1 CBFA2T2 CBFA2T3 CBL CBX1 CCDC120 CCDC158 CCDC171 CCDC178 CCDC25 CCDC33 CCDC91 CCNT2 CCSER2 CD36 CD9 CDC14A CDH13 CDH2 CDH23 CDH4 CDH8 CDIN1 CDK12 CDK14 CDK5RAP2 CDK6 CDKAL1 CDKL5 CDON CEACAM16 CELF2 CELF4 CELSR1 CELSR3 CEMIP CENPF CEP68 CFAP20DC CFAP299 CFAP70 CHCHD3 CHCHD6 CHD7 CHD9 CHM CHN2 CHST9 CLCN5 CLDN20 CLEC16A CLIC2 CLIC5 CLIP1 CLIP2 CLPB CLSTN1 CLYBL CMC1 CMSS1 CNEP1R1 CNNM1 CNNM2 CNOT2 CNTFR CNTLN CNTN1 CNTN4 CNTN5 CNTN6 CNTNAP4 COG3 COG6 COL12A1 COL15A1 COL16A1 COL25A1 COL2A1 COL4A6 COL6A3 COLEC12 COMMD3-BMI1 COPS2 COQ9 CORIN CPE CPEB3 CPNE4 CPNE5 CPS1 CPSF4L CPSF6 CPT2 CREB1 CREB5 CRIM1 CRIP1 CRTAC1 CRTC2 CRYGS CSMD2 CSMD3 CTBP2 CTNNA2 CTNNA3 CTNNAL1 CTNNBL1 CTNND1 CUX2 CYP7B1 CYRIB CYTH3 DAAM1 DAB1 DAB2IP DACH1 DACH2 DCAF5 DCC DCDC1 DCLK1 DCX DDX31 DENND1A DENND1B DENND5B DERA DGCR8 DGKB DGKH DGKI DGKK DIAPH2 DIAPH3 DIP2B DIS3L2 DISP1 DLG1 DLG2 DLG3 DLGAP1 DLGAP4 DMAC1 DMD DNAH11 DNAJC1 DNAJC7 DNM3 DNMT3A DOCK3 DOCK9 DOP1A DPH6 DPP10 DPP6 DPY30 DPYD DRP2 DSCAML1 DSG3 DTNB DUOX1 DYNC1I1 DYNC2H1 DYNLL2 EBF2 EBF3 ECPAS EDN1 EEF1AKMT1 EEFSEC EFNA3 EFNB2 EFR3A EFR3B EGR2 EHBP1 EHF ELAVL2 ELAVL4 ELF1 ELF2 ELF4 ELMO1 ELP4 EML6 EMSY ENAH ENOX1 ENPEP ENPP1 ENPP2 EP400 EPAS1 EPB41L1 EPHA2 EPHA3 EPHA4 EPHB1 EPS15 EPS15L1 EPS8 ERBB4 ERC1 ERC2 ERCC6 ERI3 ERICH3 ERICH5 ERP44 ERRFI1 ESR1 ESRRB ESRRG ETV6 EXOC4 EXOC6 EXOC6B EXT2 EYA3 EYA4 FAF1 FAM110A FAM117A FAM222A FAP FAR1 FARS2 FAT1 FBLN1 FBXL14 FBXL19 FBXL2 FBXL5 FBXO11 FBXO24 FBXO8 FBXW7 FBXW8 FCGBP FCGR2B FGF5 FGF8 FGF9 FGFR2 FGGY FHIP1A FHIT FHOD3 FIGN FILIP1L FLI1 FLNB FLRT3 FLT1 FMN1 FMN2 FMNL2 FMNL3 FNBP1L FNDC1 FNDC3B FOCAD FOXK2 FOXO1 FOXP1 FOXP2 FRAS1 FRMD4A FRMD5 FRMD6 FRMPD4 FRY FSD1L FTO FUBP1 FUBP3 FXR1 FYN GABBR2 GABRG3 GALNT13 GALNT18 GALNTL6 GAP43 GAPVD1 GAS2 GATA4 GATAD2A GBA3 GBF1 GFRA1 GLG1 GLI2 GLI3 GLIS1 GLIS3 GMDS GNAS GOLGA4 GOLGA6C GOLGA6D GPATCH2 GPATCH2L GPATCH8 GPC3 GPC5 GPC6 GPCPD1 GPD2 GPHN GPI GPR173 GRAMD1B GRAMD1C GRB10 GRB14 GRIA3 GRIA4 GRID2 GRIK2 GRIN2A GRIN2B GRM1 GRM3 GRM4 GRM7 GSE1 GSK3B GSN HCFC2 HDAC9 HECW2 HEPHL1 HGD HHIP HHLA2 HIBADH HIC2 HIVEP3 HK1 HLCS HMGA2 HNF4A HNRNPD HNRNPH3 HOOK2 HOXB2 HOXB3 HOXC6 HOXD13 HPRT1 HPSE2 HS3ST4 HS6ST2 HS6ST3 HTATIP2 HTR2C IARS2 IFT43 IFT88 IFTAP IGSF21 IGSF9B IL17RD IL1RAP IL1RAPL1 IL1RAPL2 IMMP2L INHBB INKA2 INO80 INSC INTS3 INVS IPO7 IQCH IQSEC3 ISM1 ITGA6 ITGB1 ITPKA ITPR1 ITPR2 ITPRID2 JAG1 JAK2 JARID2 JAZF1 KALRN KANSL1 KAT6B KAZN KCNAB1 KCND2 KCND3 KCNH7 KCNJ3 KCNK3 KCNMA1 KCNMB2 KCNN3 KCNQ5 KDM3A KDM6A KDM6B KHDC1 KIAA0319L KIAA1217 KIAA1328 KIAA1671 KIF13B KIF26B KIF6 KIRREL1 KIRREL3 KLF3 KLF5 KLF8 KLHDC1 KLHDC10 KLHL14 KLHL29 KLHL32 KMT2C KMT5A L1CAM LBH LCOR LCORL LDB2 LEPR LGR5 LGR6 LHX4 LIMK2 LIN52 LINGO2 LMO4 LMX1A LOXL1 LPAR3 LPP LRBA LRIG1 LRMDA LRP1 LRP2 LRRC7 LRRTM4 LSAMP LSM12 LTBP4 LUC7L2 MACF1 MACROD1 MACROD2 MADD MAGI1 MAGI2 MAML2 MAML3 MANSC1 MAP2 MAP2K4 MAP2K5 MAP3K14 MAP3K7CL MAP4K3 MAP7D1 MAP7D2 MAPK10 MAPKAP1 MAPKAPK5 MBNL1 MBNL2 MCTP2 MDFIC MDM4 MECOM MED12L MED30 MED6 MEIS1 MEIS2 METTL2A METTL4 MGAT4A MGMT MGST2 MIA2 MIB1 MICU3 MID1 MIPOL1 MLIP MME MMP26 MNAT1 MOGAT1 MPDZ MPIG6B MPP7 MPPED2 MPZL1 MRPS9 MRRF MS4A1 MSI2 MSN MSRA MSRB3 MTPAP MVB12B MYBPC1 MYEF2 MYLIP MYO3B MYO6 MYO9A MYO9B MYOCD MYRFL MYRIP MYT1 N4BP2 N4BP2L2 NAA16 NAA30 NAALADL2 NAV1 NAV2 NBEA NBEAL1 NCAM1 NCKAP1 NCKAP5 NCOA1 NCOA2 NCOR2 NDST3 NDUFAF1 NEDD4 NEGR1 NEK6 NF1 NFAT5 NFATC1 NFE2L1 NFIA NFIB NFIX NHS NKAIN2 NKAIN3 NLGN1 NMNAT2 NPAS3 NPTN NR1D2 NR3C2 NR4A3 NR5A1 NR5A2 NRBP1 NRG1 NRG3 NRIP1 NRK NRP1 NRXN1 NRXN2 NRXN3 NSFL1C NTF3 NTM NTN1 NTN4 NTNG1 NTNG2 NTRK2 NTRK3 NUS1 NXPH2 NYAP1 OCA2 ODAD2 ODF2 OGDH OLA1 OLFM4 ONECUT2 OPCML OR9Q1 OSBPL6 OSBPL9 OTOF OTUD7A OXR1 PAAF1 PAK3 PALD1 PALLD PALM2AKAP2 PALMD PAN3 PAPPA PAPPA2 PARD3 PARD3B PATL1 PAX2 PAX5 PAX7 PBX1 PBX3 PCCA PCDH11X PCDH11Y PCDH7 PCDH9 PCGF2 PCLO PCM1 PCSK5 PCTP PDE4B PDE5A PDE7B PDS5B PDXDC1 PDZRN3 PEX14 PEX7 PGRMC1 PHACTR1 PHEX PHIP PHLPP2 PID1 PIK3AP1 PIP5K1A PIPOX PITPNC1 PITX3 PKHD1 PKNOX2 PLAC1 PLAG1 PLCB4 PLCL1 PLEKHA5 PLEKHA6 PLPP3 PLXNA2 PLXNA4 POLA1 POLD3 POSTN POU2F1 POU2F2 POU6F2 PPARGC1A PPFIBP2 PPP1R10 PPP1R12B PPP1R13L PPP3CA PPP3CC PPP6C PPP6R3 PRAG1 PRDM16 PRELID3B PRICKLE2 PRKACA PRKCB PRKCE PRKG1 PRKN PRMT3 PROX1 PRPF38B PRSS35 PRUNE2 PSD3 PSMB2 PSMD14 PTCHD1 PTEN PTN PTPN12 PTPN5 PTPRA PTPRD PTPRF PTPRG PTPRK PTPRM PTPRQ PTPRR PTPRS PTPRT PTPRZ1 PUM1 PUM2 QTMAN R3HDM1 RABGAP1L RAD51B RAI2 RALGAPA1 RALGAPA2 RALGAPB RAP1A RAP1GDS1 RAPGEF3 RAPGEF4 RARA RARB RASA2 RASL11B RBFOX1 RBFOX2 RBFOX3 RBM20 RBM24 RBM25 RBM41 RBPJ RCL1 RERE REST RFTN1 RFX4 RGL1 RGS22 RGS6 RGS8 RHOT1 RIC8B RIMS1 RIMS2 RND3 RNF10 RNF185 RNF217 RNF220 RNF4 RNF43 RNF8 ROBO1 ROBO2 ROCK2 ROR1 RORA RPA1 RPGR RPRD2 RPS6KC1 RRAGB RSPO2 RSPO3 RSRC1 RTL9 RTN3 RTN4RL1 RUNX1 RUNX1T1 RUNX2 RUSC2 RYR1 RYR2 RYR3 SALL3 SAMD4A SAMD7 SASH1 SATB2 SCAF4 SCFD2 SCN2A SCN8A SCN9A SCP2 SCUBE3 SDC2 SDC3 SDCCAG8 SEMA3A SEMA3F SEMA6D SERGEF SERINC2 SETBP1 SETD5 SFXN5 SGCE SGCZ SGIP1 SH2D3A SH3GL2 SH3KBP1 SH3RF1 SHISA6 SHLD1 SHROOM2 SHROOM3 SHROOM4 SHTN1 SIM1 SIRT1 SKAP1 SKAP2 SKOR1 SLAIN2 SLC10A7 SLC12A5 SLC14A2 SLC15A5 SLC16A12 SLC22A1 SLC24A2 SLC25A12 SLC25A21 SLC25A36 SLC26A4 SLC30A8 SLC35F3 SLC38A6 SLC39A11 SLC4A10 SLC4A4 SLC66A3 SLC9A7 SLIT1 SLIT2 SLITRK3 SLITRK5 SLMAP SLX4IP SMAD1 SMAD6 SMARCA2 SMARCAD1 SMC4 SMC6 SMNDC1 SMURF2 SMYD2 SNAP25 SND1 SNRNP70 SNX11 SNX29 SNX3 SOBP SORBS1 SORBS2 SORT1 SOX5 SOX6 SP6 SPAG17 SPATA13 SPATA16 SPATA17 SPECC1 SPIC SPOP SPRYD3 SPTAN1 SPTBN1 SRD5A3 SRF SRGAP1 SRGAP2B SRPK2 SRPX SRRM1 SRRM3 SRSF4 SSBP3 SSUH2 ST18 ST6GAL1 ST6GALNAC3 STAT4 STAU2 STIM1 STIM2 STK24 STK26 STK3 STK39 STMN2 STON1-GTF2A1L STOX2 STRN STUM STX3 STXBP4 STXBP5L STXBP6 SUFU SUGCT SULF1 SUPT3H SVIL SYNCRIP SYNGAP1 SYNRG SYT1 SYT11 SYT16 TAF1 TAFA1 TAFA2 TANC1 TANC2 TANGO6 TASOR TASP1 TBC1D15 TBC1D22A TBC1D4 TBC1D5 TBR1 TBX15 TBX5 TBXAS1 TCEANC2 TCF20 TCF4 TCF7L2 TEAD1 TEF TENM1 TENM3 TENM4 TFEC TGFBR3 THADA THRAP3 THSD7A TIAL1 TIAM2 TIGAR TIMP3 TLCD5 TLE1 TLE3 TLE4 TLK2 TMCO4 TMEM116 TMEM117 TMEM132B TMEM236 TMEM45A TMEM62 TMEM74 TMEM87A TMLHE TMOD3 TNIK TNKS TNMD TNNI3K TNR TNRC18 TNRC6A TNRC6B TOGARAM2 TOX TOX2 TOX3 TP63 TPH2 TPRG1 TRABD2A TRABD2B TRAF3 TRAPPC6B TRAPPC8 TRAPPC9 TRERF1 TRHDE TRIOBP TRPS1 TSC22D1 TSC22D3 TSHZ1 TSHZ2 TSHZ3 TSPAN8 TSPAN9 TTC28 TTLL11 TTLL5 TTN TXNRD2 U2SURP UBAP2L UBE2K UBR4 UGT2A1 UNC13B UNC13C UNC5B UNC5C UNC79 UNC80 UPB1 UPK2 UPK3B URGCP USH2A USP34 USP47 USP9Y UVRAG VEGFD VEZT VGLL4 VPS13B VPS41 VRK1 VRK2 VSX2 VTI1A VWC2L VWDE WASF3 WDR7 WDR72 WDR82 WLS WNK1 WNT2 WNT7A WT1 WTAP WWC3 WWOX WWP2 XPO7 XRCC5 XYLT1 YTHDF3 ZBTB16 ZBTB20 ZBTB37 ZBTB44 ZBTB47 ZBTB7C ZCCHC7 ZEB1 ZEB2 ZFAND3 ZFHX3 ZFHX4 ZFPM1 ZFPM2 ZFYVE28 ZFYVE9 ZIC1 ZMAT4 ZMIZ1 ZMYM4 ZNF169 ZNF219 ZNF326 ZNF365 ZNF385D ZNF407 ZNF423 ZNF462 ZNF516 ZNF521 ZNF536 ZNF571 ZNF618 ZNF652 ZNF804B ZNRF2 ZNRF3 ZRANB3
